Paper: PMC12827965
Gene lists read by software from the paper's tables and supplementary files (Rummagene). Names were converted to human gene symbols, whatever the organism studied; row order is not kept.

Column: 41598_2025_33041_MOESM1_ESM.docx-2-Gene_name
Genes (7): ATP5F1B, EIF4A2, GAPDH, RPL13A, TOP1, UBE2D2, YWHAZ

Column: 41598_2025_33041_MOESM3_ESM.xlsx-All_PWS_vs_Control-Unnamed_4
Genes (30): RPL10A, RPL12, RPL18A, RPL19, RPL22L1, RPL30, RPL32, RPL36A-HNRNPH2, RPL36AL, RPL39, RPL39L, RPL41, RPL6, RPL7, RPL8, RPLP1, RPS12, RPS13, RPS15A, RPS17, RPS18, RPS20, RPS23, RPS27A, RPS3A, RPS4X, RPS6KA4, RPS6KB2, RPS7, RPS8

Column: 41598_2025_33041_MOESM3_ESM.xlsx-All_PWS_vs_Control-Unnamed_8
Genes (19): RPL11, RPL18A, RPL19, RPL29, RPL30, RPL8, RPLP0, RPLP1, RPS14, RPS18, RPS19, RPS20, RPS23, RPS3, RPS4X, RPS5, RPS6, RPS6KB2, RPS9

Column: 41598_2025_33041_MOESM3_ESM.xlsx-All_PWS_vs_Control-Unnamed_12
Genes (15): RPL30, RPL35A, RPL39, RPL7, RPL7L1, RPS12, RPS15A, RPS18, RPS19, RPS20, RPS3, RPS3A, RPS6KB2, RPS7, RPS8

Column: 41598_2025_33041_MOESM3_ESM.xlsx-All_PWS_vs_Control-Unnamed_16
Genes (13): RPL15, RPL18, RPL18A, RPL19, RPL22L1, RPL29, RPL8, RPLP0, RPS18, RPS19, RPS3, RPS5, RPS6KB2

Column: 41598_2025_33041_MOESM3_ESM.xlsx-All_PWS_vs_Control-Unnamed_20
Genes (11): RPL12, RPL30, RPL39, RPL6, RPLP1, RPS12, RPS13, RPS18, RPS23, RPS6KB2, RPS8

Column: 41598_2025_33041_MOESM3_ESM.xlsx-Deletion_vs_Control-List_of_differentially_expressed_ribosomal_genes_in_specific_cell_types_comparisons_for_the_deletion_PWS_group_vs_control_group
Genes (46): RPL11, RPL12, RPL15, RPL18A, RPL19, RPL22, RPL22L1, RPL23, RPL24, RPL26, RPL27, RPL29, RPL3, RPL30, RPL32, RPL34, RPL35A, RPL37, RPL39, RPL41, RPL6, RPL7, RPL7A, RPL8, RPLP1, RPS12, RPS13, RPS14, RPS15A, RPS16, RPS18, RPS19, RPS20, RPS21, RPS23, RPS24, RPS27A, RPS28, RPS29, RPS3, RPS3A, RPS5, RPS6KB2, RPS7, RPS8, RPS9

Column: 41598_2025_33041_MOESM3_ESM.xlsx-Deletion_vs_Control-Unnamed_4
Genes (39): RPL10A, RPL12, RPL18A, RPL19, RPL22L1, RPL26, RPL30, RPL32, RPL34, RPL35A, RPL36A-HNRNPH2, RPL36AL, RPL37, RPL39, RPL39L, RPL41, RPL6, RPL7, RPL7A, RPL7L1, RPL8, RPLP1, RPS12, RPS13, RPS14, RPS15A, RPS17, RPS18, RPS20, RPS23, RPS27A, RPS3A, RPS4X, RPS6KA3, RPS6KA4, RPS6KA6, RPS6KB2, RPS7, RPS8

Column: 41598_2025_33041_MOESM3_ESM.xlsx-Deletion_vs_Control-Unnamed_8
Genes (26): RPL11, RPL18A, RPL19, RPL22L1, RPL27, RPL29, RPL3, RPL30, RPL39, RPL7L1, RPL8, RPLP0, RPLP1, RPS14, RPS15A, RPS18, RPS19, RPS2, RPS23, RPS3, RPS4X, RPS5, RPS6, RPS6KB2, RPS8, RPS9

Column: 41598_2025_33041_MOESM3_ESM.xlsx-Deletion_vs_Control-Unnamed_12
Genes (18): RPL12, RPL30, RPL35A, RPL39, RPL6, RPL7, RPL7A, RPLP1, RPS12, RPS13, RPS14, RPS18, RPS23, RPS27A, RPS3A, RPS4X, RPS6KB2, RPS8

Column: 41598_2025_33041_MOESM3_ESM.xlsx-Deletion_vs_Control-Unnamed_16
Genes (10): RPL30, RPL35A, RPL6, RPL7, RPL7L1, RPS18, RPS19, RPS3A, RPS6KB2, RPS8

Column: 41598_2025_33041_MOESM3_ESM.xlsx-Deletion_vs_Control-Unnamed_20
Genes (9): RPL18A, RPL19, RPL22L1, RPL29, RPL8, RPLP0, RPS18, RPS19, RPS3

Column: 41598_2025_33041_MOESM3_ESM.xlsx-Non-deletion_vs_Control-Unnamed_4
Genes (22): RPL12, RPL18A, RPL19, RPL30, RPL32, RPL36A-HNRNPH2, RPL39, RPL39L, RPL7, RPL8, RPLP1, RPS12, RPS13, RPS15A, RPS18, RPS20, RPS23, RPS3A, RPS4X, RPS6KB2, RPS7, RPS8

Column: 41598_2025_33041_MOESM3_ESM.xlsx-Non-deletion_vs_Control-Unnamed_8
Genes (18): RPL12, RPL22L1, RPL30, RPL31, RPL39, RPL39L, RPL7, RPL7L1, RPS12, RPS15A, RPS18, RPS19, RPS20, RPS23, RPS3A, RPS6KB2, RPS7, RPS8

Column: 41598_2025_33041_MOESM3_ESM.xlsx-Non-deletion_vs_Control-Unnamed_12
Genes (13): RPL18A, RPL29, RPL30, RPL8, RPLP1, RPS14, RPS18, RPS19, RPS23, RPS3, RPS6, RPS6KB2, RPS9

Column: 41598_2025_33041_MOESM3_ESM.xlsx-Non-deletion_vs_Control-Unnamed_16
Genes (7): RPL12, RPL30, RPL39, RPS12, RPS13, RPS18, RPS23

Column: 41598_2025_33041_MOESM3_ESM.xlsx-Non-deletion_vs_Control-Unnamed_20
Genes (7): RPL18A, RPL19, RPL29, RPL8, RPS18, RPS19, RPS3

Column: 41598_2025_33041_MOESM4_ESM.xlsx-Sheet1-Unnamed_0
Genes (18): ABCA2, ACAP3, ANKRD13B, BOK, CARNS1, CERCAM, ELOVL1, INF2, LCAT, LENG8, MYL11, PCED1A, PPP1R14A, PRKCSH, RNASE1, RPS18, SEPTIN4, SHROOM1
